Paper: PMC6680929
Gene lists read by software from the paper's tables and supplementary files (Rummagene). Names were converted to human gene symbols, whatever the organism studied; row order is not kept.

Column: pharmaceutics-11-00309.nxml--Code; pharmaceutics-11-00309.nxml--CA_siRNAs
Caption: ACTN1 genes via siRNA-CA delivery showed varied cell viabilities, based on the MTT assay. **Table 2**  Enhancement of cytotoxicity of single additional cell adhesion of CA-siRNA complexes transfected in MCF-7, MDA-MB-231, and 4T1 cellsCell Viability (%) ± S.D.CTNNA1CTNNB1TLN1VCLPXNACTN1
Genes (6): PXN, TLN1, CTNNA1, VCL, ACTN1, CTNNB1
